Source: Rummagene, which extracts columns of genes from supplementary tables. Genes are given as human symbols even where the study used another organism, and not in the table's order.

Genes (7): MYEOV MMP28 EFR3B PPEF2 ANXA8 PLAAT3 KCNC1
Column: ott-14-4391.nxml--Gene_Symbol
Caption: B. Subsequently, we analyzed the genes with the highest prognostic potential related to OS (**Table 1**)  Most Differential Survival Gene (Overall Survival) Top 10 in PAADANKRD19PMYEOVMMP28KRT16P3PPEF2ATP6V0E2-AS1EFR3BCH17-360D5.2KCNC1PLA2G16

Paper: PMC8364391
